Source: Rummagene, which extracts columns of genes from supplementary tables. Genes are given as human symbols even where the study used another organism, and not in the table's order.

Genes (8): CD27, CD4, CD80, CD83, CD86, CD8A, NCAM1, SELL
Column: vdab156_suppl_supplementary_data_s2.docx-1-Target
Caption: preparation was produced by Cytovac A/S (Copenhagen, Denmark) as described previously11 and summarized in **Supplementary Methods 2**  Click here for additional data file

Paper: PMC8577524
